Paper: PMC6942385
Source: Rummagene, which extracts columns of genes from supplementary tables. Genes are given as human symbols even where the study used another organism, and not in the table's order.

Column: 13287_2019_1523_MOESM1_ESM.docx-0-Target_gene
Caption: (Rotor Gene Q machine, Qiagen, Hilden, Germany) with the primers described in Additional file **1**  Additional file 1 Figure S1. Gene expression across stages of differentiation of iPSCs into pancreatic endocrine cells. Figure S2. Expression of IFNγ, IL-1β and IFNα receptors in iPSC-derived pancreatic endocrine cells. Figure S3. IFNγ + IL-1β and IFNα induce apoptosis in iPSC-derived pancreatic endocrine cells. Figure S4. IFNα does not induce apoptosis but elicits a pro-inflammatory response and ER stress in primary human islets. Figure S5. IL-1β + IFNγ induce apoptosis, a pro-inflammatory response and ER stress in primary human islets. Figure S6. Ruxolitinib prevents IL-1β + IFNγ- and IFNα-induced apoptosis, inflammation and ER stress in pancreatic endocrine cells derived from iPSCs. Figure S7. IL-1β + IFNγ and IFNα do not affect basal insulin secretion in beta cells derived from iPSCs. Table S1. RT-qPCR primers. Table S2. Antibodies. Table S3. Human islet donors presently studied
Genes (23): IFNGR1, CXCL10, IRF9, GCG, TYK2, CD274, IFNAR1, IL1R1, NKX2-2, SOX9, CCL5, ACTB, NEUROG3, JAK1, NKX6-1, ATF3, MAFA, INS, IRF1, CXCL9, PDX1, NEUROD1, GLP1R
